Paper: PMC10909353
Gene lists read by software from the paper's tables and supplementary files (Rummagene). Names were converted to human gene symbols, whatever the organism studied; row order is not kept.

Column: peerj-12-16935-s005.xlsx-Sheet1-Table_S2_The_expressed_markers_of_11_cell_subpopulations
Genes (8): C5, C12orf57, C9, C3, C2, C6, C4A, C7
